Paper: PMC8262175
Source: Rummagene, which extracts columns of genes from supplementary tables. Genes are given as human symbols even where the study used another organism, and not in the table's order.

Column: pore-27-604730.nxml--Gene
Caption: 21 by RFE method with the max accuracy of 0.863 (Supplementary Figure S3 and **Table 2**)  The list of 21 feature genes for diabetic-pancreatic ductal adenocarcinoma that identified by RFE method with max accuracy from the 214 genes in the protein-protein interaction (PPI) networkTRAPPC4SLC17A6TRAPPC6AKRTCAP2THOC5UBA52NUP35KIF22RPS27AATP6V0CRPL26DPYSL2SLC39A5XAB2BZW2GPR27F11RDNTTIP1PYGLFBXO2SAP30L
Genes (21): ATP6V0C, BZW2, DNTTIP1, DPYSL2, F11R, FBXO2, GPR27, KIF22, KRTCAP2, NUP35, PYGL, RPL26, RPS27A, SAP30L, SLC17A6, SLC39A5, THOC5, TRAPPC4, TRAPPC6A, UBA52, XAB2
